Paper: PMC8021191 (part 3 of 6)
Source: Rummagene, which extracts columns of genes from supplementary tables. Genes are given as human symbols even where the study used another organism, and not in the table's order.

Column: pone.0249558.s006.xlsx-Cluster_comparison-TGFBR3_DOWN
Genes (2251): AAAS, AACS, AAGAB, AAMP, AARSD1, ABCB8, ABCB9, ABCF2, ABCF3, ABHD11, ABHD16B, ABRACL, ABT1, ACAA1, ACAD9, ACAP3, ACAT2, ACBD6, ACD, ACOT13, ACOT7, ACOT8, ACP1, ACTL10, ACTL6A, ACTL8, ACTR3B, ACY1, ADAM2, ADAP1, ADAT3, ADCK1, ADCK5, ADI1, ADK, ADRM1, ADSL, AFMID, AFP, AGK, AGPAT2, AHCY, AHSA1, AIMP1, AIMP2, AK2, AKAP8L, AKIP1, AKR1A1, AKT1, AKT1S1, AKT2, ALAS1, ALDH16A1, ALG12, ALG8, ALKBH2, ALKBH4, ALKBH6, ALKBH7, ALYREF, AMDHD2, AMZ2, ANAPC10, ANAPC11, ANAPC15, ANAPC2, ANAPC7, ANKRD13D, ANKRD39, ANKRD54, ANKRD9, ANKS3, ANP32B, ANTKMT, AP1M2, AP2S1, AP3D1, AP4M1, AP5S1, AP5Z1, APBA3, APEX1, APEX2, APH1A, APOA2, APOBEC3B, APOO, ARF1, ARF5, ARFGAP1, ARFIP2, ARHGAP11A, ARHGDIA, ARHGDIG, ARHGEF39, ARID3A, ARL16, ARL6IP4, ARL8A, ARMC5, ARMC6, ARMC7, ARPC1A, ARPC3, ARPC5L, ARRDC1, ARTN, ASCC2, ASF1B, ASIC1, ASNS, ATAD3A, ATAD3B, ATF4, ATF5, ATG101, ATG4A, ATG4D, ATIC, ATOSB, ATOX1, ATP13A1, ATP6AP1, ATP6V0B, ATP6V0C, ATP6V0E1, ATP6V0E2, ATP6V1C2, ATP6V1E1, ATP6V1E2, ATP6V1G1, ATPAF1, ATPAF2, ATRIP, ATXN7L3, AUNIP, AUP1, AURKA, AURKAIP1, AURKB, AXIN1, B3GAT3, B3GNT4, B4GALNT4, B4GALT2, B4GALT3, BABAM1, BAD, BAK1, BANF1, BAP1, BAX, BBC3, BCAP31, BCAT2, BCCIP, BCKDK, BCL7B, BDH1, BET1, BGLAP, BID, BIK, BIRC5, BLM, BLOC1S1, BLOC1S2, BLOC1S3, BLOC1S4, BNIP1, BNIP3, BOLA1, BOLA3, BRAT1, BRD9, BRI3, BRI3BP, BRICD5, BRIX1, BRMS1, BTBD6, BUB1B, BUB3, BUD31, BYSL, BZW2, C2CD2L, C8G, C9, CACFD1, CACNB3, CACTIN, CACYBP, CADM4, CAGE1, CALM2, CALR, CAMK2B, CAMK2N2, CAPN1, CAPN10, CAPN15, CARM1, CARS1, CARS2, CASKIN1, CASP6, CATSPERQ, CBLC, CBR1, CBS, CBX4, CC2D1B, CCDC12, CCDC124, CCDC137, CCDC159, CCDC167, CCDC22, CCDC24, CCDC28B, CCDC34, CCDC43, CCDC51, CCDC59, CCDC71, CCDC78, CCDC86, CCM2, CCNA2, CCNB1, CCNB2, CCNE1, CCNE2, CCNF, CCNK, CCNP, CCT2, CCT4, CCT5, CCT6A, CCT7, CD2BP2, CD320, CD63, CDC123, CDC20, CDC25A, CDC25B, CDC25C, CDC26, CDC34, CDC37, CDC42SE1, CDC45, CDC6, CDCA3, CDCA4, CDCA5, CDCA8, CDK1, CDK16, CDK2AP2, CDK5, CDK5RAP3, CDKN3, CEACAM19, CENPA, CENPE, CENPH, CENPI, CENPK, CENPL, CENPM, CENPN, CENPO, CENPP, CENPU, CENPW, CEP131, CEP55, CEP72, CFAP20, CFL1, CHAC1, CHAF1A, CHAF1B, CHCHD1, CHCHD10, CHCHD2, CHCHD3, CHCHD4, CHCHD5, CHCHD6, CHCHD7, CHEK1, CHEK2, CHFR, CHID1, CHKA, CHKB, CHMP2A, CHMP5, CHMP6, CHPF2, CHRNA5, CHTF18, CHTOP, CIAO1, CIAPIN1, CIB1, CISD1, CISD3, CKAP2L, CKMT1A, CKMT1B, CKS2, CLDN7, CLIC1, CLN3, CLN6, CLNS1A, CLP1, CLPB, CLPP, CLPSL2, CLPTM1, CLPTM1L, CLTB, CLUH, CMC1, CMC2, CMSS1, CNIH2, CNIH4, CNOT10, CNP, CNPY2, COA1, COA3, COA4, COA5, COASY, COG4, COL11A1, COMMD4, COMMD9, COMTD1, COPG1, COPRS, COPS3, COPS5, COPS6, COPS7B, COPZ1, COQ2, COQ4, COQ5, COQ9, CORO1B, CORO2A, COX10, COX14, COX17, COX18, COX4I1, COX5A, COX5B, COX6B1, COX6C, COX7A2, COX7B, COX7B2, COX7C, COX8A, COXFA4, CPLX1, CPNE1, CPSF3, CPSF4, CRACR2B, CRAT, CRB3, CREB3, CRELD2, CRLS1, CRYBA2, CS, CSE1L, CSNK1D, CSNK1G2, CSNK2B, CSTB, CSTF2, CSTF3, CTBP1, CTDNEP1, CTSV, CTTN, CTU1, CTU2, CTXN1, CUEDC2, CWC15, CWF19L1, CYB561, CYB5B, CYC1, CYCS, CYP2D6, CYRIB, CYSRT1, CYTH2, DALRD3, DAP, DAP3, DAZAP1, DBF4, DBF4B, DBI, DBN1, DBNDD1, DBNL, DCAF13, DCAF15, DCAF4, DCPS, DCTN2, DCTN3, DCTPP1, DCUN1D5, DCXR, DDOST, DDRGK1, DDT, DDTL, DDX23, DDX28, DDX39A, DDX47, DDX54, DDX56, DEAF1, DECR1, DEPDC1, DERL2, DGCR6, DGCR6L, DHPS, DHRS11, DHRS13, DHRSX, DHX30, DIABLO, DIRAS1, DKC1, DLGAP5, DLL3, DMBX1, DMRT1, DNA2, DNAAF5, DNAJA3, DNAJB11, DNAJC19, DNAJC2, DNAJC30, DNAJC5, DNAJC7, DNASE1, DNASE1L1, DND1, DNLZ, DNPEP, DNPH1, DNTTIP1, DOHH, DOLK, DPCD, DPF1, DPH2, DPH7, DPM1, DPM2, DPM3, DPP3, DPP7, DPPA2, DRG1, DRG2, DSCC1, DSN1, DTD1, DTNB, DUS1L, DUS2, DUS4L, DUSP12, DUSP23, DUSP28, DUSP9, DUT, DXO, DYNC2I2, DYNLL1, DYNLT1, DYNLT2B, E2F1, E2F2, E2F4, E2F5, E2F8, E4F1, EBNA1BP2, ECE2, ECHS1, ECI1, ECSIT, ECT2, EDC4, EDF1, EED, EEF1E1, EEF2KMT, EFCAB11, EFNA1, EFTUD2, EIF1, EIF1AD, EIF2AK1, EIF2B1, EIF2B2, EIF2B3, EIF2B4, EIF2B5, EIF2S2, EIF3B, EIF3D, EIF3H, EIF3I, EIF4A1, EIF4A3, EIF4E, EIF4E2, EIF4EBP1, EIF4G1, EIF5A, EIF6, ELAVL1, ELL3, ELMO3, ELOF1, ELOVL6, ELP5, ELP6, EMC10, EMC4, EMC6, EMC7, EMC8, EMC9, EMD, EME1, EMG1, ENDOG, ENO1, ENO3, ENOPH1, ENSA, ENTPD6, ENY2, EPCAM, EPN1, EPN3, EPS8L1, ERAL1, ERCC1, ERCC6L, ERGIC3, ERH, ERI3, ERP29, ERP44, ESCO2, ESPL1, ESRP1, ESRRA, ETFA, ETFB, EVI5L, EWSR1, EXO1, EXOSC1, EXOSC2, EXOSC3, EXOSC4, EXOSC5, EXOSC8, EXOSC9, EZH2, F12, FA2H, FADD, FAHD1, FAHD2A, FAM162A, FAM24B, FAM32A, FAM3A, FAM50A, FANCD2, FANCF, FANCG, FANCI, FARSA, FARSB, FASN, FASTK, FASTKD1, FASTKD3, FBXL19, FBXL6, FBXO43, FBXO5, FBXW5, FBXW9, FDPS, FEN1, FGB, FH, FIBP, FIS1, FKBP11, FKBP2, FKBP3, FKBP4, FKBPL, FLAD1, FLOT1, FLYWCH2, FN3K, FOXA1, FOXD1, FOXH1, FOXRED1, FPGS, FSCN2, FSD1, FTSJ1, FUCA2, FUNDC1, FUOM, FZR1, G6PC3, G6PD, GAA, GADD45G, GAK, GAL, GALE, GALR2, GALT, GAPDH, GAR1, GARIN2, GARIN5A, GATB, GCAT, GCDH, GCGR, GCHFR, GCSH, GEMIN2, GEMIN6, GEMIN7, GET3, GET4, GFER, GFUS, GGA1, GH2, GHITM, GINS1, GINS2, GINS4, GIPC1, GJB2, GLA, GLMP, GLRX2, GLRX5, GLYCTK, GMDS, GMEB2, GMNN, GMPPA, GMPPB, GMPS, GNB1L, GNB2, GNG5, GNL2, GNL3, GNPNAT1, GNPTG, GOLT1A, GOLT1B, GOT1, GOT2, GPAA1, GPC2, GPI, GPKOW, GPN1, GPN3, GPR137, GPR143, GPRIN1, GPS1, GPS2, GPSM1, GPT2, GPX1, GPX4, GRIN1, GRINA, GRK6, GRM4, GRPEL1, GRSF1, GRWD1, GSDMC, GSDMD, GSK3A, GSKIP, GSS, GSTO1, GSTZ1, GTF2A2, GTF2E1, GTF2E2, GTF2F2, GTF2H4, GTF2H5, GTF3A, GTF3C5, GTPBP2, GTPBP3, GTSE1, GUK1, H1-0, H1-4, H1-5, H2AC14, H2AC16, H2AC17, H2AC21, H2AC25, H2AC4, H2AJ, H2AZ1, H3C11, H3C12, H3C13, H3C2, H3C3, H3C4, H4C1, H4C11, H4C13, H4C2, H4C3, H4C4, H4C9, HACL1, HADH, HAGH, HAGHL, HARBI1, HARS1, HAUS5, HAUS7, HAUS8, HAX1, HCN2, HDDC2, HDDC3, HDGF, HDHD3, HEATR3, HEBP2, HES4, HES6, HES7, HGS, HIGD2A, HINT1, HINT2, HJURP, HM13, HMBS, HMCES, HMG20B, HMGA1, HMGB2, HMGB3, HMGN1, HMMR, HMOX2, HNRNPAB, HNRNPC, HOMER3, HOXB13, HOXB9, HPRT1, HRAS, HSBP1, HSBP1L1, HSCB, HSD17B1, HSF2BP, HSH2D, HSPA1B, HSPA4, HSPA5, HSPA6, HSPBP1, HSPD1, HTATIP2, HTRA2, HYAL3, HYLS1, IARS1, IDH2, IDH3B, IDH3G, IFI27L1, IFI30, IFRD1, IFRD2, IFT20, IFT25, IFT27, IFT43, IGF2BP3, IGSF8, IGSF9, IL11, IL17C, IL36RN, IL38, ILF2, ILKAP, IMMP1L, IMMT, IMP4, IMPDH1, IMPDH2, INO80E, INTS12, INTS7, IP6K2, IQGAP3, IRAK1, IRF3, ISCA2, ISOC2, ITGAE, ITGB1BP1, ITGB3BP, ITPA, ITPKA, IZUMO4, JAGN1, JMJD4, JMJD6, JOSD2, JTB, JUP, KAT2A, KATNB1, KCMF1, KCTD13, KCTD5, KDELR1, KDELR2, KDF1, KEAP1, KGD4, KHDC1L, KIF11, KIF15, KIF18B, KIF20A, KIF22, KIF23, KIF25, KIF2C, KIFC1, KIFC2, KLC2, KLC3, KLF16, KLHDC9, KLHL17, KLK15, KNOP1, KNSTRN, KPTN, KRT10, KRT18, KRTCAP2, KRTCAP3, KTI12, KXD1, LACTB2, LAD1, LAGE3, LAMTOR1, LAMTOR2, LAMTOR5, LAS1L, LBHD1, LCN1, LCN12, LDHA, LETM1, LGALS3BP, LHX1, LHX2, LHX5, LIG1, LIMK1, LIN37, LIN7B, LLGL2, LLPH, LMAN2, LMNB1, LMNB2, LMNTD2, LMTK3, LONP1, LRCH4, LRFN4, LRP8, LRR1, LRRC14, LRRC20, LRRC45, LRRC46, LRRC59, LRRC61, LRWD1, LSM1, LSM10, LSM12, LSM2, LSM4, LSM5, LSM6, LSM7, LSM8, LSR, LTBR, LYAR, LYPD1, LYPD6B, LYPLA2, LYRM4, LYSET, MACROD1, MACROH2A1, MAD1L1, MAD2L1, MAD2L1BP, MAD2L2, MAF1, MAGED1, MAGIX, MAGOH, MAGOHB, MAL2, MALSU1, MANBAL, MANF, MAP2K1, MAP3K10, MAP6D1, MAPK13, MAPKAPK3, MAPKAPK5, MARS2, MAST1, MAZ, MBD3, MBOAT7, MCM2, MCM4, MCM5, MCM7, MCRS1, MCTS1, MDH1, MDH2, MDK, MEA1, MECR, MED10, MED19, MED24, MED31, MED9, MELK, MESP1, METRNL, METTL1, METTL17, METTL22, METTL23, METTL25B, METTL2A, METTL5, METTL6, MEX3D, MFSD2B, MGAT4B, MGMT, MGST1, MGST2, MICALL2, MIEN1, MIF, MIIP, MIS18A, MITD1, MIX23, MKI67, MKS1, MLF2, MLST8, MLX, MMP12, MMP15, MND1, MOCOS, MON1A, MORF4L2, MOSPD3, MPC2, MPDU1, MPG, MPHOSPH6, MPLKIP, MPND, MPST, MPV17L2, MRGBP, MRM1, MRPL1, MRPL10, MRPL13, MRPL14, MRPL15, MRPL16, MRPL17, MRPL2, MRPL21, MRPL22, MRPL24, MRPL27, MRPL28, MRPL3, MRPL30, MRPL32, MRPL33, MRPL34, MRPL35, MRPL36, MRPL37, MRPL39, MRPL4, MRPL40, MRPL42, MRPL43, MRPL44, MRPL47, MRPL48, MRPL49, MRPL51, MRPL52, MRPL53, MRPL54, MRPL55, MRPL9, MRPS10, MRPS12, MRPS14, MRPS15, MRPS16, MRPS17, MRPS18A, MRPS18C, MRPS2, MRPS21, MRPS22, MRPS23, MRPS24, MRPS25, MRPS28, MRPS34, MRPS35, MRPS5, MRPS6, MRPS7, MRPS9, MRRF, MRTO4, MSMO1, MSRB1, MSTO1, MSX2, MTA2, MTCH2, MTFR1, MTFR2, MTG1, MTG2, MTHFD2, MTIF3, MTMR14, MTX2, MUS81, MVD, MVK, MXD3, MYBL2, MYCBP, MYDGF, MYL12B, MYL6, MYO19, MYPOP, MZT2A, NAA10, NAA20, NAA38, NAA60, NABP2, NACA2, NACC1, NADSYN1, NAE1, NAIF1, NALF2, NANS, NAP1L4, NAPA, NARF, NAT14, NAT9, NCAPG, NCAPG2, NCAPH2, NCBP2, NCLN, NDC80, NDOR1, NDUFA1, NDUFA11, NDUFA12, NDUFA2, NDUFA3, NDUFA6, NDUFA7, NDUFA8, NDUFAB1, NDUFAF1, NDUFAF4, NDUFAF5, NDUFB1, NDUFB10, NDUFB11, NDUFB2, NDUFB3, NDUFB6, NDUFB7, NDUFB8, NDUFB9, NDUFC1, NDUFS2, NDUFS3, NDUFS4, NDUFS5, NDUFS6, NDUFS7, NDUFS8, NDUFV1, NDUFV2, NECAB3, NEIL3, NEK2, NELFA, NELFB, NELFCD, NELFE, NEU1, NFKBIB, NFS1, NHP2, NHSL3, NIP7, NIPA2, NIPSNAP1, NIT1, NIT2, NKAP, NKIRAS2, NLE1, NME1-NME2, NME3, NME4, NME6, NMRAL1, NOA1, NOC4L, NOL10, NOL11, NOL12, NOL6, NOP10, NOP16, NOP2, NOP56, NOSIP, NOXO1, NPB, NPEPL1, NPLOC4, NPRL2, NPRL3, NQO1, NQO2, NR1I3, NR2C2AP, NR2F6, NSDHL, NSMCE1, NSMCE2, NSUN5, NT5C3B, NT5M, NTAQ1, NTHL1, NTMT1, NTPCR, NUBP1, NUBP2, NUDCD2, NUDT14, NUDT16L1, NUDT19, NUDT22, NUDT5, NUDT8, NUDT9, NUF2, NUP37, NUP85, NUP88, NUP93, NUTF2, NXT1, OAZ1, OAZ3, OBP2A, OCIAD2, OGFOD2, OGFOD3, OIP5, ONECUT2, ORAI1, ORC1, ORC5, ORC6, ORMDL2, OSER1, OSGIN1, OST4, OSTC, OTUB1, OTUB2, OVCA2, OVOL1, OXLD1, OXNAD1, OXSM, P2RX4, P3H4, P4HTM, PA2G4, PAEP, PAFAH1B3, PAGR1, PAK6, PAQR4, PARK7, PARL, PARP2, PARPBP, PARVB, PBDC1, PBK, PCBD1, PCCB, PCED1A, PCGF1, PCNA, PCTP, PCYT2, PDAP1, PDCD10, PDCD2, PDCD2L, PDCD5, PDCL3, PDE6D, PDHA1, PDHB, PDHX, PDIA3, PDSS1, PDZD11, PEMT, PEX10, PEX16, PFDN2, PFDN4, PFDN6, PFKFB4, PFN1, PGAM1, PGAM5, PGAP2, PGD, PGK1, PGLS, PHB1, PHB2, PHF23, PHF5A, PHKG2, PHLDA2, PHPT1, PICK1, PIDD1, PIF1, PIGT, PIGU, PIGW, PIH1D1, PIM3, PIN1, PIN4, PIP5K1A, PITX1, PKIB, PKM, PKMYT1, PKP3, PLAC1, PLEK2, PLEKHB2, PLEKHJ1, PLGRKT, PLIN3, PLK1, PMM2, PMPCA, PNKP, PNP, PNPLA5, PNPO, POC1A, PODXL2, POLA2, POLB, POLD1, POLD2, POLD4, POLDIP2, POLE2, POLE3, POLE4, POLG2, POLQ, POLR1C, POLR1H, POLR2E, POLR2F, POLR2G, POLR2H, POLR2I, POLR2J, POLR2K, POLR2L, POLR3K, POLRMT, POMP, POP4, POR, PPA1, PPCS, PPDPF, PPEF1, PPFIA3, PPIA, PPIAL4G, PPIB, PPID, PPIE, PPIF, PPIH, PPIL1, PPM1G, PPME1, PPP1CA, PPP1R14B, PPP1R14D, PPP1R16A, PPP1R7, PPP2R1A, PPP2R2D, PPP5C, PPP6R1, PRADC1, PRC1, PRCC, PRDM12, PRDX1, PRDX2, PRDX5, PRDX6, PRELID1, PRICKLE3, PRIM2, PRKCSH, PRKRIP1, PRMT1, PRPF19, PRPF31, PRPF40B, PRR13, PRR14, PRR15L, PRR19, PRR7, PRRG2, PRSS8, PSAT1, PSENEN, PSMA1, PSMA2, PSMA3, PSMA4, PSMA5, PSMA7, PSMB1, PSMB10, PSMB2, PSMB5, PSMB7, PSMB8, PSMC1, PSMC2, PSMC3, PSMC3IP, PSMC4, PSMC5, PSMD10, PSMD11, PSMD12, PSMD14, PSMD2, PSMD3, PSMD4, PSMD6, PSMD7, PSMD8, PSMD9, PSME1, PSME2, PSME3, PSME3IP1, PSMG1, PSMG3, PSPC1, PSRC1, PSTK, PTCD3, PTDSS1, PTGES2, PTGES3, PTPMT1, PTPN2, PTPRH, PTRH1, PTRH2, PTRHD1, PTS, PTTG1, PTTG2, PUF60, PUS1, PUSL1, PVR, PWWP2B, PXMP2, PYCR1, PYGO2, PYY, QPCTL, QTRT1, R3HDM4, RAB1B, RAB24, RAB25, RAB26, RAB3A, RAB5C, RAB8A, RABAC1, RABEP2, RABEPK, RABGGTA, RABIF, RABL6, RAC3, RAD23B, RAD51, RAD51AP1, RAD51C, RAD54L, RAD9A, RAE1, RALY, RAN, RANBP1, RASSF7, RAVER1, RAX, RBBP8NL, RBCK1, RBFA, RBM10, RBM42, RBMX2, RBX1, RCCD1, RCE1, RCOR2, RDH13, RDM1, RECQL5, REEP6, RELL2, RELT, RER1, RETNLB, RFC2, RFC3, RFC4, RFC5, RFNG, RFT1, RFXANK, RGS20, RHBDD2, RHBDD3, RHBDF1, RHBDL1, RHBG, RHEB, RHNO1, RHOC, RHOD, RHOT2, RHPN1, RIBC2, RIC8A, RIPK2, RIPPLY3, RITA1, RMI1, RMI2, RMND5B, RNASEH2A, RNASEH2C, RNASEK, RNF10, RNF113A, RNF126, RNF151, RNF167, RNF181, RNF187, RNF208, RNF220, RNF25, RNF34, RNF7, RNFT2, RNPEP, RNPEPL1, RNPS1, ROGDI, ROMO1, RP9, RPA3, RPAIN, RPIA, RPL10, RPL13A, RPL18, RPL19, RPL21, RPL22L1, RPL23, RPL23A, RPL24, RPL26, RPL26L1, RPL27, RPL27A, RPL28, RPL29, RPL30, RPL32, RPL35, RPL36, RPL37, RPL37A, RPL38, RPL39, RPL39L, RPL41, RPL7A, RPLP0, RPLP2, RPN1, RPN2, RPP25L, RPP38, RPP40, RPS11, RPS14, RPS15, RPS15A, RPS16, RPS19BP1, RPS21, RPS26, RPS29, RPS3, RPS3A, RPS5, RPS6KA1, RPS6KA4, RPS6KB2, RPS7, RPUSD1, RRM2, RRP1, RRP12, RRP36, RRP7A, RRP8, RRP9, RTCB, RTN4IP1, RTN4R, RTN4RL2, RUMY1, RUMY2, RUNDC3A, RUSC1, RUVBL1, RUVBL2, S100A11, S100A2, S100A7A, SAAL1, SAC3D1, SAMD1, SAMD10, SAP18, SAP30BP, SAPCD2, SAR1B, SAT2, SBNO2, SCAF1, SCAP, SCNM1, SCO1, SCOC, SCRIB, SCRN2, SDF2, SDF2L1, SDHA, SDHAF1, SDHAF2, SDHAF3, SDHAF4, SDR39U1, SDSL, SEC13, SEC61B, SEC61G, SENP3, SEPHS2, SERP1, SERTAD3, SETD6, SF3B2, SF3B4, SF3B5, SF3B6, SFT2D1, SFXN1, SFXN4, SGSH, SGSM3, SGTA, SH2B1, SH2B2, SH3GLB2, SHARPIN, SHCBP1, SHISA4, SHKBP1, SHMT2, SHOX2, SIGIRR, SIGMAR1, SIRT5, SIRT6, SIRT7, SKA1, SKA2, SKIC8, SLC24A2, SLC25A10, SLC25A11, SLC25A14, SLC25A19, SLC25A22, SLC25A3, SLC25A33, SLC25A35, SLC25A38, SLC25A39, SLC25A5, SLC27A5, SLC29A2, SLC29A4, SLC2A4RG, SLC2A6, SLC2A8, SLC33A2, SLC35A2, SLC35B1, SLC35H1, SLC37A1, SLC38A12, SLC39A1, SLC39A11, SLC39A3, SLC39A7, SLC3A2, SLC4A2, SLC4A5, SLC50A1, SLC52A2, SLC5A6, SLC61A1, SLC6A8, SLC75A1, SLIRP, SLX9, SMARCA4, SMARCB1, SMARCD2, SMCO4, SMDT1, SMG5, SMG9, SMIM20, SMPD2, SMS, SMUG1, SMYD5, SNAPIN, SND1, SNF8, SNRNP25, SNRNP27, SNRPA, SNRPB, SNRPB2, SNRPC, SNRPD1, SNRPD2, SNRPD3, SNRPE, SNRPF, SNRPG, SNTA1, SNUPN, SNX11, SNX17, SNX22, SNX8, SOD1, SPAG4, SPAG5, SPAG7, SPATA20, SPATA24, SPC24, SPC25, SPDEF, SPECC1, SPHK2, SPNS1, SPR, SPRYD4, SPSB2, SRA1, SRM, SRP19, SRP9, SRPK3, SRPRB, SRRD, SRRT, SRSF2, SRSF9, SRXN1, SS18L2, SSBP1, SSC4D, SSNA1, SSR2, SSR4, SSRP1, SSU72, SSX1, SSX3, ST8SIA5, STAMBP, STAP2, STARD10, STARD3, STIL, STIP1, STK11, STK25, STK32C, STK39, STMN1, STOML1, STOML2, STRAP, STRN4, STUB1, STX10, STX18, STX8, STXBP2, STYXL1, SUCLG1, SUGP1, SULT1A1, SULT1A2, SUMO1, SUMO2, SUPT4H1, SUPV3L1, SURF1, SURF2, SURF6, SUV39H1, SUV39H2, SWI5, SWSAP1, SYCE1L, SYCE2, SYNE4, SYNGR2, SYNGR3, SYNGR4, SYT5, SYVN1, TACC3, TACO1, TADA3, TAF10, TAF6, TALDO1, TARBP2, TARS2, TATDN1, TBC1D10B, TBC1D31, TBC1D3C, TBC1D7, TBCD, TBL3, TCF3, TCFL5, TCIRG1, TCOF1, TCP1, TDRKH, TEAD2, TEFM, TELO2, TERT, TEX19, TEX30, TFB1M, TFB2M, TFG, TFPT, THAP3, THAP4, THAP7, THOC3, THOC6, THOC7, THUMPD3, TICRR, TIGD3, TIGD5, TIMCC, TIMELESS, TIMM10, TIMM17A, TIMM17B, TIMM21, TIMM50, TIMM9, TIMMDC1, TJP3, TK1, TKFC, TKT, TLCD1, TM7SF2, TMA16, TMA7, TMC4, TMED1, TMED3, TMED9, TMEM101, TMEM106C, TMEM11, TMEM120A, TMEM126A, TMEM126B, TMEM129, TMEM132A, TMEM134, TMEM138, TMEM141, TMEM147, TMEM14B, TMEM14C, TMEM160, TMEM161A, TMEM165, TMEM175, TMEM177, TMEM179B, TMEM186, TMEM187, TMEM203, TMEM205, TMEM208, TMEM223, TMEM256, TMEM258, TMEM259, TMEM41A, TMEM42, TMEM52, TMEM53, TMEM54, TMEM60, TMEM62, TMEM63C, TMEM69, TMEM70, TMEM9, TMSB10, TMUB1, TMX2, TNFRSF12A, TNFRSF18, TNNT1, TOMM22, TOMM34, TOMM40, TOMM40L, TOMM6, TONSL, TOP1MT, TOP2A, TOR1A, TOR2A, TOR3A, TP53I13, TP53RK, TPD52, TPD52L2, TPRKB, TRABD, TRAF4, TRAF7, TRAIP, TRAPPC1, TRAPPC3, TRAPPC4, TRAPPC5, TRAPPC6A, TRIB3, TRIM11, TRIM27, TRIP13, TRMT1, TRMT10C, TRMT112, TRMT2A, TRMT61A, TRMU, TROAP, TRPM4, TRUB2, TSACC, TSEN34, TSEN54, TSFM, TSG101, TSLIG1, TSLIG3C, TSPAN17, TSPO, TSR2, TSR3, TSSC4, TST, TTC9C, TTK, TTLL12, TUBB4B, TUBB8, TUBG1, TUBGCP2, TUFM, TUSC2, TWF1, TXN, TXN2, TXNDC12, TXNDC17, TXNDC9, TXNL1, TXNL4A, TXNRD2, TYSND1, U2AF1L4, U2AF2, UBAC1, UBAC2, UBALD1, UBB, UBE2A, UBE2C, UBE2F, UBE2I, UBE2L3, UBE2M, UBE2N, UBE2O, UBE2T, UBE2V2, UBE2Z, UBL4A, UBL5, UBXN1, UCHL3, UCK1, UCK2, UCKL1, UCN, UFSP1, UNC119, UNC50, UNG, UPP1, UQCC1, UQCC2, UQCC3, UQCC5, UQCR10, UQCR11, UQCRB, UQCRC1, UQCRC2, UQCRFS1, UQCRH, UQCRHL, UQCRQ, URM1, UROD, UROS, USF2, USP39, USP5, UTP14A, UTP18, UTP6, UXT, VAMP8, VAPB, VARS1, VAV2, VBP1, VCF1, VDAC1, VDAC2, VDAC3, VEGFB, VGF, VMA12, VMP1, VPS16, VPS18, VPS25, VPS28, VPS29, VPS33B, VPS37C, VPS45, VPS4A, VPS72, VPS9D1, VRK1, VSTM2L, VTI1B, WBP1, WBP2, WDR18, WDR24, WDR25, WDR45, WDR45B, WDR46, WDR53, WDR62, WDR74, WDR77, WDR83, WDR83OS, WFDC10B, WIPI1, WNT3, WRAP53, WSB2, XPO6, XRCC3, XTBD1, XYLT2, YARS2, YBEY, YDJC, YEATS4, YIF1A, YIF1B, YIPF1, YIPF2, YJU2B, YKT6, YRDC, YTHDF1, YWHAQ, ZBTB45, ZC3H15, ZC3H3, ZC3HC1, ZDHHC12, ZDHHC24, ZFAND2A, ZFAND2B, ZFYVE19, ZFYVE27, ZG16, ZGPAT, ZMAT5, ZMYND19, ZNF138, ZNF207, ZNF341, ZNF408, ZNF414, ZNF428, ZNF444, ZNF467, ZNF48, ZNF511, ZNF513, ZNF524, ZNF576, ZNF579, ZNF593, ZNF598, ZNF668, ZNF672, ZNF695, ZNF706, ZNF707, ZNF76, ZNF771, ZNF775, ZNF777, ZNF787, ZNF837, ZNHIT1, ZNHIT2, ZNHIT3, ZP3, ZPR1, ZSCAN16, ZSWIM1, ZSWIM3, ZWILCH, ZWINT

Column: pone.0249558.s006.xlsx-Cluster_comparison-ENG_UP
Genes (1552): A2M, ABCA6, ABCA8, ABCA9, ABCB1, ABCB4, ABCC9, ABCG2, ABCG4, ABI3, ABLIM3, ABTB1, ACAN, ACAP1, ACKR1, ACKR3, ACKR5, ACSM5, ACTA2, ACTN1, ACVRL1, ADAM19, ADAM23, ADAMTS1, ADAMTS12, ADAMTS14, ADAMTS16, ADAMTS2, ADAMTS4, ADAMTS5, ADAMTS8, ADAMTS9, ADAMTSL1, ADAMTSL2, ADAMTSL3, ADAP2, ADARB1, ADCY4, ADCY5, ADCY9, ADCYAP1, ADD1, ADGRA2, ADGRB3, ADGRD1, ADGRE2, ADGRF5, ADGRL4, ADH1B, ADORA2A, ADORA3, ADPRH, ADRA1A, ADRA1B, ADRA1D, ADRB2, AEBP1, AFAP1, AFAP1L1, AFAP1L2, AGPAT4, AJAP1, AKT3, ALDH1A2, ALOX5AP, ALPL, AMPH, ANGPT1, ANGPT2, ANGPT4, ANGPTL1, ANGPTL2, ANKRD34A, ANKRD55, ANKRD65, ANO1, ANTXR2, ANXA6, AOAH, AOC3, AOX1, AP1M1, AP1S2, APBB1, APBB1IP, APBB2, APLNR, APOD, APOLD1, ARAP1, ARAP3, ARHGAP1, ARHGAP10, ARHGAP15, ARHGAP20, ARHGAP23, ARHGAP24, ARHGAP25, ARHGAP30, ARHGAP31, ARHGAP4, ARHGAP6, ARHGAP9, ARHGDIB, ARHGEF1, ARHGEF15, ARHGEF17, ARHGEF25, ARHGEF40, ARHGEF6, ARID5A, ARL11, ARL15, ARRB1, ARRDC2, ARRDC5, ARSB, ASB2, ASGR2, ASPA, ASPN, ATOH8, ATP1B2, ATP2A3, ATP8B2, AVPR1A, AVPR2, AXL, AZIN2, B3GNT9, BACE1, BATF3, BDKRB2, BEGAIN, BEST1, BGN, BHLHE22, BLK, BMP4, BMPER, BMX, BNC2, BOC, BST1, BTBD19, BTK, BTNL9, C1QB, C1QTNF2, C1QTNF4, C1QTNF6, C1QTNF7, C1R, C1S, C3, C3AR1, C4A, C5AR1, C5AR2, C7, CABP1, CACNA1C, CACNA1H, CACNA2D4, CADM3, CALCRL, CALHM2, CAMK1G, CAMK4, CAPN11, CARD6, CARD9, CASKIN2, CASP12, CASQ2, CASS4, CAV1, CBFA2T3, CBLN4, CBX7, CC2D2B, CCDC102A, CCDC102B, CCDC184, CCDC69, CCDC8, CCDC80, CCDC85A, CCL11, CCL14, CCL16, CCL17, CCL19, CCL2, CCL21, CCL22, CCL23, CCM2, CCM2L, CCND2, CCND3, CCR1, CCR10, CCR7, CD14, CD163, CD180, CD1C, CD1D, CD209, CD247, CD248, CD27, CD28, CD300A, CD300LB, CD300LF, CD300LG, CD36, CD37, CD3E, CD4, CD40, CD40LG, CD48, CD5, CD52, CD53, CD6, CD68, CD7, CD74, CD79B, CD81, CD86, CD99L2, CDA, CDC42EP3, CDH11, CDH13, CDH5, CDH6, CDK15, CEACAM4, CEBPE, CEP112, CERCAM, CERKL, CETP, CFD, CFI, CFP, CH25H, CHRDL2, CHST1, CHST11, CHST12, CHST15, CHST2, CHST7, CHSY3, CIITA, CILP, CLDN11, CLDN5, CLEC10A, CLEC11A, CLEC14A, CLEC1A, CLEC2B, CLEC3B, CLEC4A, CLEC4F, CLEC4G, CLEC9A, CLIC2, CLMP, CMA1, CMKLR1, CMTM3, CMTM5, CNN1, CNN2, CNPY4, CNTN4, CNTNAP1, COL13A1, COL14A1, COL15A1, COL16A1, COL1A2, COL21A1, COL23A1, COL3A1, COL4A1, COL4A2, COL5A1, COL5A2, COL5A3, COL6A1, COL6A2, COL6A3, COL8A1, COL8A2, COPZ2, CORO1A, CORO2B, CORO7, COX4I2, COX7A1, COXFA4L2, CPA3, CPAMD8, CPED1, CPNE2, CPQ, CPXM1, CPXM2, CPZ, CR1, CRHBP, CRIP2, CRISPLD2, CRLF1, CRMP1, CRTC3, CRYBB1, CSDC2, CSF1, CSF1R, CSF2RA, CSF3R, CSGALNACT1, CSMD2, CSPG4, CSRNP1, CSRP1, CST7, CTIF, CTSG, CTSK, CTSZ, CX3CL1, CX3CR1, CXCL12, CXCR3, CYB5R3, CYBB, CYBRD1, CYP21A2, CYP46A1, CYP4F22, CYRIA, CYS1, CYSLTR1, CYSLTR2, CYTH3, CYTH4, CYTIP, CYTL1, CYYR1, DAAM2, DAB2, DACT1, DACT3, DAPK3, DCANP1, DCLK2, DCLK3, DCN, DDR2, DENND2A, DENND2B, DENND3, DENND5A, DES, DIO2, DIO3, DISC1, DKK2, DKK3, DLC1, DLG4, DLL1, DLL4, DNAJB5, DNASE1L3, DNM3, DOCK10, DOCK2, DOCK6, DOCK8, DOK1, DOK2, DOK3, DOK5, DOK6, DPEP1, DPEP2, DPT, DPYSL2, DPYSL3, DTX1, DUSP1, DUSP6, DUSP7, DYNLT5, DYSF, DZIP1L, EBF1, EBF2, EBF3, EBF4, EBI3, ECE1, ECM1, ECM2, ECSCR, EDIL3, EDNRA, EDNRB, EFEMP2, EFNB1, EGFL7, EGFLAM, EGR2, EGR3, EHBP1L1, EHD1, EHD3, EHD4, ELK3, ELL, ELMO1, ELN, EMCN, EML1, EML3, EMP1, EMP3, ENOX1, ENPEP, ENPP2, ENTPD1, EOGT, EPAS1, EPB41L3, EPHA3, ERG, ERVFRD-1, ESAM, ESR1, ETS1, EVA1B, EVI2A, EVI2B, EVL, EXOC3L1, EXOC3L2, EXTL1, F10, F13A1, F2R, F2RL2, F2RL3, FABP4, FAM107A, FAM110D, FAM124B, FAM131B, FAM13C, FAM20A, FAM219A, FAM228A, FAM43A, FAM43B, FAM78A, FAP, FAT4, FBLIM1, FBLN1, FBLN2, FBLN5, FBN1, FBXL7, FCER1A, FCER1G, FCER2, FCGR2A, FCGR2B, FCGR2C, FCGR3A, FCGRT, FCHSD2, FCMR, FCN1, FCN3, FCRL6, FERMT2, FERMT3, FES, FEZ1, FGD2, FGD3, FGD5, FGF1, FGF10, FGF14, FGF18, FGF2, FGF7, FGFBP2, FGL2, FGR, FHL1, FHL5, FHOD1, FIBIN, FILIP1, FJX1, FKBP7, FLI1, FLT1, FLT3, FLT3LG, FLT4, FMNL1, FMNL3, FMO1, FMO2, FMO3, FN1, FNBP1, FNDC1, FOLR2, FOXF1, FOXF2, FOXI2, FPR1, FPR3, FREM1, FRMD4A, FRMD6, FRZB, FSCN1, FSTL1, FSTL3, FUT7, FXYD1, FXYD6, FYN, FZD2, G0S2, GAB3, GABRD, GAL3ST4, GALNT15, GALNT16, GALNT18, GAP43, GAPT, GAS1, GAS6, GAS7, GATA2, GBGT1, GDF3, GDF7, GDPD5, GEM, GFPT2, GFRA1, GFRA2, GGT5, GHR, GIMAP1, GIMAP4, GIMAP5, GIMAP6, GIMAP7, GIMAP8, GIT2, GJA4, GJA5, GJC1, GJC2, GJD3, GLI1, GLI2, GLI3, GLIPR1, GLIS1, GLIS2, GLT8D2, GMFG, GNA14, GNAI2, GNAO1, GNG11, GNG2, GNG7, GNGT2, GP5, GPAT2, GPBAR1, GPC6, GPIHBP1, GPR132, GPR146, GPR162, GPR176, GPR183, GPR20, GPR21, GPR34, GPR4, GPR55, GPR65, GPR68, GPR85, GPR88, GPRASP1, GPSM3, GPX3, GRAP, GRAP2, GRIA1, GRIK3, GRIP2, GSN, GUCY1A2, GYPC, GYPE, GZMK, GZMM, HAAO, HABP4, HAND2, HAS2, HAVCR2, HBEGF, HCK, HCLS1, HCST, HDC, HECW2, HEG1, HEPH, HHEX, HHIPL1, HIC1, HIGD1B, HLA-DMA, HLA-DOA, HLA-DRB1, HLA-E, HLX, HMOX1, HOPX, HOXB2, HOXD8, HOXD9, HPGDS, HRC, HRH1, HRH2, HS3ST3A1, HS3ST3B1, HSD11B1, HSPA12B, HSPB2, HSPB6, HSPB7, HSPG2, HTR1F, HTR2A, HTR2B, HTR7, HTRA1, HTRA3, HVCN1, HYAL2, ICAM2, ID3, IFFO1, IFITM2, IGDCC4, IGF2, IGFBP3, IGFBP4, IGFBP5, IGFBP6, IGFBP7, IGSF21, IHO1, IKZF1, IL10, IL10RA, IL12RB1, IL16, IL17B, IL18BP, IL1R1, IL21R, IL2RB, IL33, IL33R, IL34, IL3RA, IL4R, IL7R, INAFM1, INHBA, INMT, INPP5D, IQSEC1, IQSEC3, IRAG2, IRAK3, ISLR, ISLR2, ISM1, ITGA1, ITGA10, ITGA11, ITGA4, ITGA5, ITGA7, ITGA8, ITGAL, ITGAM, ITGAX, ITGB2, ITGB3, ITGBL1, ITIH3, ITIH5, ITM2A, ITPKB, ITPRIP, JAG2, JAK1, JAK3, JAM2, JAM3, JAZF1, JDP2, JPH2, JPH4, KCNA3, KCNA5, KCNA6, KCNAB1, KCNAB2, KCNC4, KCND1, KCNE4, KCNJ2, KCNJ8, KCNMA1, KCNMB1, KCNN3, KCNS2, KCTD10, KCTD11, KCTD12, KCTD17, KDR, KIAA0513, KIAA1614, KIAA1755, KIF17, KIF26A, KIFC3, KL, KLF2, KLF9, KLHDC8A, KLHDC8B, KLHL30, KLHL33, KLHL4, KLHL6, KLRB1, L1TD1, LAIR1, LAMA2, LAMA4, LAMB2, LAMC3, LAMP5, LAPTM5, LAT, LATS2, LAYN, LCAT, LCN6, LCP2, LDB2, LDB3, LDLRAD2, LDLRAD4, LEF1, LEFTY2, LEPR, LGALS1, LGALS12, LGI2, LGI4, LHFPL2, LHX6, LILRA1, LILRA2, LILRA4, LILRA5, LILRB1, LILRB2, LILRB3, LILRB4, LILRB5, LIMD2, LIMS2, LINGO1, LIPE, LIX1L, LMCD1, LMO2, LMOD1, LOXL1, LOXL2, LOXL3, LPAR4, LPAR6, LPL, LPXN, LRCH2, LRFN5, LRP1, LRRC10B, LRRC17, LRRC25, LRRC32, LRRC4, LRRC4B, LRRC4C, LRRC55, LRRC70, LRRC8C, LRRN3, LRRN4CL, LRRTM2, LSAMP, LSP1, LST1, LTB, LTBP1, LTBP4, LTC4S, LUM, LXN, LY6H, LY86, LY9, LY96, LYL1, LYVE1, LZTS1, MAB21L1, MAF, MAGEL2, MAMDC2, MAN1C1, MAN2B1, MAP1B, MAP3K12, MAP3K3, MAP3K6, MAP3K7CL, MAP6, MAP7D1, MAPK11, MARCHF2, MARVELD1, MATK, MATN2, MATN3, MCAM, MCC, MCTP1, MDGA1, MEDAG, MEF2A, MEF2C, MEF2D, MEFV, MEIS1, MEIS3, MEOX1, MEOX2, MFAP2, MFAP4, MFAP5, MFNG, MFRP, MGARP, MGAT3, MGP, MICAL2, MIER2, MILR1, MMP14, MMP16, MMP17, MMP2, MMP23B, MMP28, MMRN1, MMRN2, MN1, MNDA, MOB2, MOB3A, MOB3C, MOXD1, MPEG1, MPRIP, MRC2, MRGPRF, MS4A7, MSC, MSN, MSR1, MSX1, MUSTN1, MXRA8, MYADM, MYCT1, MYL3, MYL4, MYL9, MYO1C, MYO1F, MYOC, MYOM1, MYOZ3, NAALADL1, NACAD, NALCN, NALF1, NAP1L3, NAV1, NCF1, NCF2, NCF4, NCKAP1L, NCKAP5L, NDN, NDNF, NDST1, NEGR1, NES, NEURL1B, NEXN, NFAM1, NFASC, NFATC1, NFATC4, NGF, NGFR, NHERF2, NHLRC4, NHSL2, NID1, NID2, NINJ1, NKAPL, NKD2, NKG7, NLGN2, NLGN4X, NLRC3, NLRC4, NME8, NMUR1, NNMT, NOD1, NOG, NOSTRIN, NOTCH4, NOVA2, NOX4, NPR1, NPTX2, NR2F1, NR2F2, NRGN, NRIP2, NRN1, NRP1, NRROS, NRXN2, NTM, NTRK2, NTRK3, NXPH3, OAF, OAZ2, OGN, OLFML1, OLFML2A, OLFML2B, OLFML3, OMD, OSCAR, OTOA, P2RX1, P2RY12, P2RY13, P2RY14, P2RY6, P2RY8, P3H1, P3H3, P4HA3, PABPC5, PALD1, PALM, PALM2AKAP2, PAMR1, PAPLN, PARM1, PARVG, PBXIP1, PCDH12, PCDH18, PCDHB15, PCDHB4, PCDHGA9, PCDHGB6, PCDHGB7, PCED1B, PCOLCE, PDCD1LG2, PDE1A, PDE1B, PDE1C, PDE4A, PDE4B, PDE5A, PDE7B, PDGFB, PDGFD, PDGFRA, PDGFRB, PDLIM3, PDLIM4, PDLIM7, PDPN, PDZRN4, PEAR1, PEG3, PER1, PGF, PGM5, PGR, PHC2, PHKG1, PHLDB1, PI16, PID1, PIK3CD, PIK3CG, PIK3R5, PIK3R6, PILRA, PINK1, PIP4K2A, PIP5K1C, PKD2, PKIG, PKN3, PKNOX2, PLA2G5, PLAC9, PLAT, PLB1, PLCB2, PLCL1, PLCL2, PLCXD3, PLD4, PLEK, PLEKHA4, PLEKHG1, PLEKHG2, PLEKHM2, PLEKHO1, PLEKHO2, PLK2, PLK3, PLN, PLSCR3, PLSCR4, PLVAP, PLXDC1, PLXNA2, PLXNA4, PLXND1, PML, PMP22, PODN, PODXL, POMC, POPDC2, POSTN, POU2F2, PPM1F, PPM1M, PPP1R12B, PPP1R12C, PPP1R14A, PPP1R16B, PPP1R9B, PPP2R5B, PPP3CC, PRAF2, PRAM1, PRCD, PRDM1, PRDM6, PRDM8, PRELP, PREX2, PRF1, PRG4, PRICKLE1, PRICKLE2, PRKCB, PRKG1, PRND, PROCR, PRPH2, PRR16, PRR29, PRR5L, PRRG3, PRRT1, PRRX1, PRRX2, PRSS35, PRX, PSTPIP1, PTCH2, PTGDS, PTGER1, PTGER3, PTGIR, PTGIS, PTGS1, PTH1R, PTHLH, PTPN5, PTPN7, PTPRB, PTPRC, PTPRCAP, PTPRM, PURG, PXDC1, PYGM, RAB31, RAB33A, RAB3C, RAB3IL1, RADIL, RAI2, RAMP2, RAMP3, RAPGEF1, RAPGEF3, RAPGEF4, RARA, RASA3, RASA4, RASAL3, RASD2, RASGRP2, RASGRP3, RASGRP4, RASIP1, RASL10A, RASL12, RASSF2, RASSF4, RASSF5, RBMS2, RBMS3, RBP5, RBPMS, RCAN1, RCBTB2, RCN3, RCVRN, RECK, RELL1, REM1, RERG, RERGL, RFTN1, RFTN2, RGL1, RGMA, RGS13, RGS18, RGS19, RGS9, RHOB, RHOBTB2, RHOG, RILPL2, RNASE1, RNASE6, RNF122, RNF166, ROBO1, ROBO2, ROBO4, ROR2, RPS6KA2, RRAD, RRAS, RSPO1, RSPO3, RUNDC3B, RUNX1T1, RUSC2, S100A3, S100Z, S1PR1, S1PR3, S1PR4, S1PR5, SAMD11, SAMD14, SAMD3, SAMSN1, SASH3, SCARA3, SCARF1, SCARF2, SCIMP, SCN1B, SCN2B, SCN4B, SCN7A, SCRG1, SCUBE1, SCUBE2, SDC3, SEC14L1, SELE, SELP, SELPLG, SEMA3F, SEMA3G, SEMA4C, SEMA5A, SEMA5B, SEMA6B, SEMA6C, SEMA6D, SEMA7A, SERPINE1, SERPINF1, SERPING1, SFRP1, SFRP2, SFXN3, SGCA, SGCD, SGIP1, SH2B3, SH2D3C, SH3BP5, SH3PXD2A, SH3RF3, SH3TC1, SHANK1, SHC1, SHE, SHROOM4, SIGLEC1, SIGLEC10, SIGLEC14, SIGLEC5, SIGLEC6, SIPA1, SIRPB2, SIT1, SKI, SLAMF1, SLAMF6, SLC10A6, SLC12A4, SLC12A5, SLC15A3, SLC17A7, SLC1A7, SLC24A3, SLC24A4, SLC2A3, SLC2A6, SLC37A2, SLC39A13, SLC45A1, SLC6A1, SLC7A7, SLC8A1, SLC8A3, SLC9A9, SLCO1C1, SLCO2A1, SLCO2B1, SLCO3A1, SLIT2, SLIT3, SMAD6, SMAD7, SMAP2, SMARCD3, SMIM10, SMIM3, SMOC2, SMTN, SNAI2, SNAI3, SNCAIP, SNED1, SNPH, SNX20, SOD3, SORBS3, SORCS2, SOX17, SOX18, SOX7, SPARC, SPARCL1, SPI1, SPN, SPNS2, SPOCK2, SPRED1, SPRY4, SPSB1, SRGN, SRL, SRPX, SRPX2, SSC5D, SSTR2, ST3GAL2, ST6GALNAC3, ST6GALNAC4, ST6GALNAC6, ST8SIA4, STAB1, STARD8, STAT4, STAT5A, STAT5B, STEAP4, STING1, STK32B, STMN2, STOM, STX11, SULF1, SULF2, SUSD2, SUSD6, SV2A, SWAP70, SYDE1, SYN1, SYN3, SYNC, SYNDIG1, SYNE3, SYNM, SYNPO, SYNPO2, SYPL2, SYT11, SYT15, TACR1, TAGLN, TAL1, TAMALIN, TAX1BP3, TBC1D10C, TBKBP1, TBX2, TBXA2R, TBXAS1, TCF15, TCF21, TCF4, TCF7L1, TCN2, TDRD10, TECPR2, TENM4, TESPA1, TFEB, TFPI, TGFB1I1, TGFB3, TGFBI, TGFBR2, TGM2, THBD, THBS1, THBS2, THBS4, THEMIS2, THSD1, THSD7B, TICAM2, TIE1, TIMP1, TIMP2, TIMP3, TIMP4, TINAGL1, TIPE1, TIPE2, TIPE3, TLL1, TLR4, TLR9, TM4SF18, TM6SF1, TMC8, TMCC2, TMEM109, TMEM119, TMEM121, TMEM130, TMEM132C, TMEM132E, TMEM184B, TMEM200A, TMEM200C, TMEM204, TMEM233, TMEM240, TMEM47, TMEM59L, TMEM71, TMEM86A, TMEM88, TMEM91, TMOD2, TMTC1, TNC, TNFRSF13B, TNFRSF1B, TNFRSF4, TNFRSF8, TNFSF12, TNFSF12-TNFSF13, TNFSF8, TNN, TNS2, TOR4A, TOX2, TPM2, TPSAB1, TRAF1, TRAF3IP3, TRANK1, TREM2, TREML1, TRIL, TRPC4, TSPAN18, TSPAN2, TSPAN32, TSPAN4, TTC28, TUBB6, TWIST2, UACA, UBE2QL1, UBTD1, UNC5B, UNC5C, USHBP1, VAMP5, VASH1, VASN, VAT1L, VAV1, VCAM1, VCAN, VCL, VEGFC, VENTX, VIM, VIP, VMO1, VSIG4, VSTM4, VTN, VWA1, VWF, WBP1L, WDFY4, WDR81, WDR86, WFDC1, WIPF1, WNT9B, WSCD1, WSCD2, WTIP, WWC3, XPNPEP2, XYLT1, YPEL4, ZAP70, ZBTB4, ZBTB46, ZBTB47, ZCCHC24, ZDHHC14, ZEB1, ZFP36, ZFPM2, ZMIZ1, ZNF154, ZNF362, ZNF366, ZNF423, ZNF467, ZNF469, ZNF521, ZNF671, ZNF831, ZNF835, ZYX
